Source: Rummagene, which extracts columns of genes from supplementary tables. Genes are given as human symbols even where the study used another organism, and not in the table's order.

Genes (5): MT-ATP6 MT-ATP8 MT-CO1 MT-CO2 MT-CO3
Column: pnas.2408896122.sapp.pdf-5-Unnamed_0

Paper: PMC11789089
